Paper: PMC9447902 (part 2 of 2)
Gene lists read by software from the paper's tables and supplementary files (Rummagene). Names were converted to human gene symbols, whatever the organism studied; row order is not kept.

Column: Table_1.XLSX-swiss-String-AOFA
Caption: PPI network, 2400 proteins interacting with the drug targets were discovered and named QGs (**Supplementary Table 1**)  Click here for additional data file
Genes (1029): MYB, CD80, ACTN2, BRPF1, NUP98, SYNJ1, LRIG1, HBEGF, SCRIB, CDC26, UNC5C, PTN, CBLB, MEAF6, GREM1, SLX4, RAB4A, WASF2, CCNT1, SNX1, DISC1, TSC1, CDC6, EPHA5, FRAT2, TNS2, MEFV, COMT, CCNB3, RFC4, MCM3, TAF1D, RAB4B, VSX2, BARD1, PROS1, AANAT, UTRN, MEF2D, PPP2R1A, RBP2, CCNA2, BAD, KIF23, NEDD4, SERPINE1, LAMC2, ACTN4, FLT3, ILK, IKBKG, BCL2, NFKB1, PAFAH1B1, BMX, RACK1, LAMB1, ADH6, CDC42, FGR, RHOB, CENPF, AMPH, RGS1, NEK2, CD2, SPTA1, TNS3, FOXO3, FURIN, DHFR, RECK, EPHA4, SULT1E1, PYGL, GGA3, INSRR, LPIN3, PARVA, BRPF3, H2AZ1, E2F1, ROCK2, PTPRA, CDIPT, BUB1B, ANLN, SRC, IL17F, KIF2A, CENPE, GALM, NRG4, IRF4, ICOS, TENT4A, EPAS1, PDS5A, S1PR1, PALS1, ORC5, CD47, NFKBIA, RBL1, NR3C1, MEF2C, CCND2, ACTN3, TRAF6, LRP1, HNRNPK, NTRK1, MT-CO2, CSF2RB, PI4KA, IGFBP3, GIT2, SKP2, CDK5, TAF1A, GRIA1, MMP14, JAK3, THRB, EPHB4, RXRB, PTK6, NUSAP1, CDCA5, DCN, ZYX, GPX7, AP2M1, ZFYVE28, POLR1D, ABI1, GRM1, GNB5, JAK1, SULT1A2, GRB7, TGFA, ARRB2, PLAUR, CCNF, TPT1, PTEN, HMMR, VAV3, HSF1, DVL1, AMER1, NANOG, HIF3A, TFDP1, PDGFC, CALM1, CBL, INS, RAPSN, AGAP2, CD79A, TLR2, NTF3, E2F5, H2BC12L, PPP1CA, IRS1, LIN9, TOP2A, CXCR4, EFNA5, TPR, EPHB3, CCR5, PRC1, KSR1, GNAI3, FHL2, RRAGC, ESCO2, NCOA3, NR4A1, IL17A, CDK1, CHEK1, GPX2, KIF4A, GP1BB, CREB1, TEP1, GIT1, DOCK2, PHF20, SULT2A1, HJURP, CSF1R, GAS6, NUP93, GAB2, ERBB3, AP3B1, HSPB1, SIAH1, PLCG2, KLK2, WEE1, CDK8, BDNF, KIF11, AFAP1, AOC3, LIMS1, TERT, RTN3, TP73, ARRB1, PROCR, NRP1, ASF1B, STAG1, TACC1, RPA2, TGFB1, RAC2, BATF, NOS1, ADRB2, DDC, MAX, CDC16, NCK1, H2AB1, LPAR1, PIM1, ERBB4, PPARA, KIFC1, GTSE1, H1-0, BAG3, CD247, FES, OCLN, CSNK2B, F13B, SAT2, GGA2, LTC4S, FARP2, NUP35, CXCL2, GPC1, SUFU, MPRIP, CASP3, VAV1, ESR2, LPAR3, ITK, ALK, MCL1, ENPP1, DAB2, RAB8A, MARK3, LCK, ZEB1, F13A1, MCM5, PLA2R1, GFRA1, RHOA, KAT6A, RAP1B, PPP1R3A, AKAP5, SPC24, PLAT, PYGB, ADA, CDT1, PTPRJ, CCNE2, KIFAP3, STRN, MCM7, GPX6, HIF1A, TRIP6, NOLC1, DHDH, TPMT, LAMA2, GNA11, NRP2, SULT1A1, FGFR2, RFC3, GIPC1, BRD1, LRRC7, GPX3, VEGFB, CLIC5, AOC2, NUP42, SPDYA, STAT1, MCM10, MASTL, NTRK2, PTGDS, NUP62, RET, IL2, RALB, BRD7, DAPK1, FOXM1, SF3B1, AGO2, IL23R, FPR1, BACE1, PKN2, EPHA7, DAG1, FEN1, POLR2L, PTK2B, CCND1, MOCOS, NID1, PTTG1, CILP, AKT3, GLI3, KIF14, CKS2, LAMA3, CRIPTO, LEF1, CCNT2, XDH, CKS1B, EPN1, CDK14, HGF, NEDD9, DMD, GPX1, CBR1, OGT, MAVS, ALDH2, MMP2, DKC1, RB1, MMP10, TNK2, BUB1, MTOR, EPGN, TEK, DCC, GRIA3, CENPA, MGA, NEK6, EFNB3, EPS8, IL1R1, NOS3, RASA1, CCR3, EXO1, PECAM1, ARF6, IL10, BLK, ORC1, IL1B, TRIB3, NUF2, PLCB1, MUC20, DUT, TBP, PBK, FBXO5, SULT2B1, PRR5, TCL1A, DEK, CTSG, SMC3, IL2RG, CCM2, SHC2, FBXO43, TAF1B, DDX24, CDC23, VWF, NUDC, LIF, EGF, PRSS2, SHC3, A1BG, AXIN2, GNA15, CXCL3, MIOX, CXCL5, NUP54, STAT4, GPX8, PEBP1, CTRB1, FOXO6, LCP2, PKN3, PPBP, TROAP, SACM1L, CD19, COTL1, PRTN3, CAV2, LAMB3, STAT3, SEC13, NAT8, TCL1B, ROBO3, DLG4, SMO, SNAI1, AVPR2, LAMB2, HDAC2, TOMT, RUNX2, BCR, GRAP2, OCM, NUP88, RYBP, SMPD1, PTK2, FGFR3, APC, ECT2, RAF1, AXIN1, VLDLR, NDC80, ASPM, IGF1R, AP2A2, RPS4X, NCOA2, PYGM, NPM1, HNMT, PCLAF, BORA, CEBPD, GYS2, UNC5B, RORC, MUSK, STMN1, CRK, CRYL1, CASP6, RAB1B, PPP1R12A, ATG7, NT5C3A, ELMO1, SUMO1, FGF2, ARNT, CASP8, SMC1A, IL2RA, LPIN2, MET, CDKN3, AGRN, NCF2, CCNA1, BRCA2, TPH1, HSPB3, CCNY, GRB14, CASP9, IRS4, IFNG, AXL, IL18, TAF1, PIK3R2, SDC1, PDE3B, EDNRA, RELN, DCXR, E2F4, SRF, GNAI2, WAPL, RRAGB, SMAD4, CD82, CENPU, GYS1, IL5, FBXW11, PIN1, CCL4, GRB10, DOK1, PLS1, CD28, CDC7, SKA1, BECN1, GNAI1, AKT1, EPHB2, HDAC5, TPO, POLR1G, MLC1, RARG, SKA3, UBC, DLG1, CFTR, DDX21, WNT1, MDM2, BCCIP, ANAPC15, NUP58, SDC2, STAM2, LAMA1, HCK, DLG3, CXCL12, AKAP1, DCK, CARM1, PGM1, RRAGD, PAK3, PDGFA, BTK, GP5, PKN1, MMP1, TLN2, BCL6, SND1, ACTB, SEPTIN1, WIPF3, TFF1, MCM4, TFF3, TPM3, CD86, PKD1, ITPR3, SOCS5, MIS12, MYT1, GPNMB, SAT1, AQP2, NCK2, CDC27, GSK3B, PRKDC, ESR1, FKBP5, IL3, NOS2, SPOCK3, CBLL1, PGF, EGFR, CCDC88A, CDC37, UBE2C, ABCG2, SMC2, GLI2, RBBP4, ANAPC10, EZH2, GP9, FRS2, ADH4, H2AZ2, RXRG, APOH, HPGDS, NUP37, KLKB1, ZWINT, ACTN1, CCNB1, ESRP1, CD151, TF, GDNF, QDPR, PTPRB, SOS2, TUB, DLG2, MUC4, GP6, P2RY2, RXRA, IL4R, EPHB1, CXCR1, EP300, SGO1, S1PR3, LPAR2, MAPK1, EREG, RALA, EPHA6, PHKG2, SSRP1, AREG, AHSG, IL3RA, NCF1, WAS, THEM4, ZAP70, SIN3A, CDC45, WIPF1, GNA14, MEF2A, RAB5A, TIMP3, SLC12A7, GRIA2, AURKC, CDCP1, EPHA3, BTC, IL23A, HPRT1, NRG3, PVR, RAP1A, QKI, RTN4, OPTN, MCAM, CDK7, ABL1, KNL1, NNMT, DVL3, NEO1, POLR1E, TP53, GAB1, ELN, TPH2, AKT2, INPPL1, GRM5, AGTR2, CCNH, POLR1C, TIMP4, NCAM1, HAGH, LYN, GNAQ, AFP, SPTBN1, RRAS, STAG2, SGMS1, PAK1, DOCK1, GHR, RPTOR, EPS15, TLN1, GP1BA, BUB3, GNAS, TLR3, ITPR1, GRIA4, CSK, IL12B, SP1, RORA, CBLC, MYO1C, INMT, PLK1, KITLG, MYLK, STS, BCAR1, SGK1, FGFR1, USO1, IL4, ESPL1, ASAP1, SAA1, PTPN2, EFNA1, ADH1B, KIZ, NCOR2, RRAGA, KLHL9, CSF2, CCNE1, NINL, LIN52, MYOF, ERBB2, INSR, SHH, KIF22, GNAO1, NRG1, H2AX, AGTRAP, PTPA, MAP1B, FCGR1A, CYP21A2, NUMB, TIAM1, NOX4, SUMO2, SOCS2, GPX5, NEK9, TYK2, BAZ1B, CD81, CHUK, BTRC, AHR, LRP5, JUNB, PELP1, VCAM1, EPOR, IKBKB, HGS, TAF1C, GNAZ, THY1, VEGFC, PROC, CDK4, SHC1, SDC4, ABCD2, NRG2, WIPF2, PON1, CLCN6, CASP7, PML, MYO6, TLR4, PCGF5, CD40LG, MTCP1, KPNB1, GRHPR, F11R, RARA, AGL, CXCR2, CEP55, EPHA2, SHB, VEGFD, CDK9, MAPKAP1, FOS, DNM2, GGA1, RAC1, PNMT, FZD5, MLST8, TSC2, CHEK2, NCF4, IGF2, UBB, SDC3, CDK6, PPP1R12B, CCND3, SMC4, KIF15, SLBP, RHEB, EFNB1, MCM6, EPHA1, EPHB6, HSPB8, FLT3LG, LIN54, ARF1, TIMP1, MYOD1, PAK2, SHC4, THBS2, MST1R, TRPV4, LASP1, ANAPC16, CXCL6, SPC25, MTG1, PDK2, UBE2I, NGF, CDCA3, CD44, JAK2, SMAD3, DVL2, ASMT, PPM1F, PPP1CB, IL13, RPA1, RIPK3, BRCA1, CBY1, RRM1, WDFY2, AP2A1, IL2RB, CAV3, ENPP3, LBP, SOCS3, CD2AP, LAMC1, LCN2, RAD21, CLSPN, AGGF1, NUP50, LMNA, NPHS1, GPR35, TFF2, NEFL, SOX2, NEK7, CXCL8, CEBPA, FDX1, EPN2, TIMP2, AAAS, MAPK8IP3, ERBIN, INPP5D, AGK, DTL, VEGFA, LBR, MUC1, LIN37, LRP6, PAK5, NEU2, CRKL, IRS2, DAB1, L1CAM, RARB, WEE2, H2AJ, PDPK1, IGF2R, HDAC9, SPI1, IL6, CCL11, MMP13, CCNB2, CSF2RA, KHSRP, SIRPA, CD3G, GRB2, PTPRK, RBL2, CDC20, ANAPC5, IL5RA, FXR1, APOA1, NUP85, XPO1, DAPP1, UHRF1, PGM2, POLR1F, FZR1, PA2G4, CUL3, TPX2, KIF2C, HDAC1, MAPK8IP1, DOK6, FIZ1, PDS5B, TRPV6, MMP9, PTS, FOXO1, CDK2, PCNA, SOS1, KDM7A, AURKA, TACC3, GPER1, MECP2, KEAP1, BLNK, ROCK1, KLK3, MMP3, NET1, RCC2, SLC25A6, GSK3A, CKAP2, IGLL5, MKRN1, TCHP, WNT3A, BAG1, PDGFB, LMNB1, AMBP, NDC1, AKAP9, JUN, EVI5, FYN, VAV2, TTK, TRIM24, XIAP, MCM2, NUP43, IGF1, FOXO4, KIT, NOXA1, LAMA4, ING5, LAMC3, WASL, MGLL, LAMA5, MELK, PAK4, PIAS3, TSHR, PHF8, EDIL3, NSUN2, MAPT, NGEF, CD79B, EDN1, CAV1, MYC, MMP16, MPL, FRAT1, AURKB, FBXW7, FOXA2, NRIP1, RAC3, TRAK1, WNT2, RAB1A, RHOU, SPAG5, LPIN1, FSCN1, PLCG1, EFNB2, ARF4

Column: Table_1.XLSX-drugbank-String-HS90A
Caption: PPI network, 2400 proteins interacting with the drug targets were discovered and named QGs (**Supplementary Table 1**)  Click here for additional data file
Genes (18): ABCG2, HSPA9, UBA1, EIF3F, HIBCH, SF3B3, HCK, ESR2, SHBG, CEBPB, ACTB, PIM1, AHR, ESR1, BTAF1, NR1I2, CSNK2B, CBR1

Column: Table_1.XLSX-drugbank-String-CSK2B
Caption: PPI network, 2400 proteins interacting with the drug targets were discovered and named QGs (**Supplementary Table 1**)  Click here for additional data file
Genes (673): ARNT2, CSN2, RSF1, ACTB, KMT2D, DMAP1, CBL, NUP54, BATF, SNRPD3, HMGB1, COPS6, HSPB3, APBB1, VPS72, NR0B1, ERBB4, CCNT1, UQCRB, DHX15, HDAC1, CEBPB, UQCRQ, COX5B, FSCN1, SMU1, HUS1, NDC1, CREB1, TAB2, FOXA1, FHL2, COPS4, EMB, CXCL12, AAAS, SMYD3, MAF, EP400, PLRG1, KAT8, RPL14, ATP6V1D, EIF3H, P4HB, UBB, PLCG1, NOL6, GNAI3, ISY1, UBE2M, BLNK, STIP1, AXIN1, EIF3L, EEF1G, CXCR1, SULT1A1, CAPZB, SF3B5, SF3B2, STRN, ATP5MG, FLT3, CD40LG, EGR2, TDRD1, SF3A2, NCOA2, PMPCB, EIF3I, ZEB1, EPHA3, PCNA, SRCAP, CFTR, CEBPA, IRF2, IRF6, KMT2A, KDM4B, CEBPD, MTA3, LSM8, LRRK2, RAD1, GNAI2, ATP5F1E, ATP5ME, RPS19BP1, CBLB, XPC, PIK3R2, RHOA, EIF3A, TOMM20, CALM1, RIPK1, ATP5PF, EEF1A1, GAR1, PDIA2, HDAC6, AKT2, ASNS, COPS8, RORA, FGR, MCRS1, PPARA, DVL3, TCHP, EIF3M, MUC1, DDX17, UBE2Z, IKBKB, EPHA2, BMPR2, ACTN1, PARP1, UBE2T, CETN2, CDC40, ZAP70, SND1, EIF3E, GPAM, ASZ1, UBA3, GNA13, SMC2, PLAT, SVIL, PAFAH1B1, IRF7, GPER1, FOS, BUD31, ABL1, BCL6, SULT1A2, PDE3B, LRP2, CCL11, HDAC2, RBX1, RNPC3, SRSF1, LSM3, PTS, AIP, ING3, FGFR3, TIMM22, ATF2, BAG5, TUFM, GRM2, PUF60, HSPB1, SULT2A1, PREP, ESR1, DDX54, ABI1, UBA5, IGLL5, DCTN6, EREG, GNAS, EPHA4, MT-ATP8, NCOR2, CCL4, FKBPL, IKBKG, GNAL, EGLN1, IRF4, KAT5, GAN, AGR2, TOMM22, CDC42, PINX1, MYH11, EPHA6, UQCRH, ATF3, IGF1, ALDOA, MDM2, RIPK3, INO80, RIPK2, MYH10, IFNB1, MEAF6, FANCA, EIF3C, EPHB2, NRG3, RASA1, NEDD8, DHFR, BAG1, BRCA1, CFDP1, SMAD1, MT-ATP6, SAFB, CDC5L, TAF9, NCBP2, TRAF6, MYO1C, NOS1, SET, NOP58, UBE3A, PDPK1, EFNA1, LCK, GAB1, CUL5, UBE2U, SENP3, JUNB, SRA1, CTBP1, LSM4, TGFB1, DOCK2, TOMM6, GNAO1, PTGES2, CASP7, DHX16, TPR, WBP4, KLF6, EPHA7, FOXA2, WASL, EIF3J, ARRB2, HAX1, RGS11, SMAD9, ABCG2, NUP50, ILK, GNA15, HDAC4, HBEGF, SRC, PPIF, MEN1, UBE2K, TTI1, CD247, PTK2, NRG2, TFF1, CASP6, NOD1, ACTG1, GRIP1, ELOB, NUP98, CSNK2B, TDRKH, PCGF5, SHQ1, BCAS2, GRM1, RBM22, WRAP53, IL2, MTG1, MFAP1, FOXO3, HSBP1, STAT1, LCOR, TRIM24, IRF3, HSPA9, A1BG, RPAP3, STUB1, DDIT3, TFPT, GATA3, RBBP5, COPS5, GNAZ, NOS3, COPS7A, TOMM34, CCND1, PPIL1, TBP, GTF2B, JUN, UQCRC1, EGR1, NUP43, SNRPA, FCGR1A, CDK1, EPHB1, CXCR4, MTOR, AKT3, PDGFB, BTC, TOMM7, IDH3A, RELB, AIPL1, NR3C2, DUT, PLK1, ABCD2, NRG1, CUL4B, SEC13, PTGES, SUMO1, MSL1, SRF, SOCS3, AGO2, GNA11, NFRKB, CHEK1, MAX, TRRAP, HSF2, PRPF19, SF3A1, HIF1A, PPP5C, CASP3, ACTC1, DOK1, MYH9, PINK1, LSM7, GRB2, EIF3G, ATM, FKBP4, SDHA, NCOR1, KSR1, BACC1, NUP62, SF3A3, DMD, SMG5, MCL1, NCOA6, ZMAT2, AHSA1, ABCE1, CEBPG, APOBEC3H, CD3G, SOS1, NR3C1, SMAD2, COMT, RBMX2, TDG, EP300, PHB2, JAK2, CHERP, EGFR, BAG2, NOP10, UBE2C, CRIPTO, MTA1, BUD13, NHP2, KAT2B, UBE2W, LSM6, SF3B4, CALR, CARM1, SRRM2, GP6, RAD9A, TFF3, DUS1L, GNAQ, MRTFA, H2AZ1, DLD, CXXC5, EFNA5, SMAD5, EZH2, CHUK, FKBP6, MED1, SGK1, EBF1, TAF1, IFNG, SDHB, SMG6, TTC1, TTC4, DDX5, PARVA, TEX10, RHOU, GSK3B, CAV1, PTEN, EPHA8, FKBP5, MAEL, EDN1, PELP1, MRGBP, NUP37, UQCRC2, MLKL, DCTN4, ERBB3, BAG3, NF1, AGO1, IDH3G, SGTA, TAF6, IRF5, PIAS1, RYBP, CSK, HSF1, CCAR2, RBM25, ROCK2, CDK4, BLK, PHF20, NGEF, SP1, UBE2O, AKT1, UBA6, ATF4, CXCL8, NLRP3, FKBP8, TP53, ZNF14, CWC27, BCAR1, NCALD, RXRA, ATP5PO, NELFB, HCFC1, NFKBIA, NUP88, VEGFA, EPHA5, SHC1, FLCN, CDIPT, ITK, PIAS3, NCOA7, BECN1, UCHL5, POLR2A, CHD8, DDB2, RB1, SMARCB1, RBP2, PTK2B, DVL1, EIF3B, MYH14, MYB, OGT, NUP58, HNRNPC, JAK1, PPARG, COX5A, ROCK1, ARRB1, ATF5, DDX23, SMAD4, RACK1, EPHA1, NRF1, MSL2, EPC1, NANOG, GNAI1, U2AF2, CHAC1, SSRP1, CRYAB, IGF1R, TDRD9, IRF1, EIF3K, KCNH2, PPID, DNMT1, CDC37, AQR, DDX42, ELMO1, HDAC7, ARNT, GRM5, STAT3, EGF, HSPB2, FYN, RAC1, BCL2, CWC15, ASMT, ERBB2, NRG4, PRDX3, TERT, MAPT, GAB2, ESRRA, THRB, LAS1L, NASP, KLF5, UBE2A, GNA14, LSM5, DPCD, GREB1, LSM2, U2SURP, RUNX2, HTT, ATG7, VAV2, IL6, XAB2, FOXO4, FOXO1, SPI1, PIF1, EEF2, MAP1B, NCOA1, NR0B2, ANXA5, GDF2, TAF4, ATP5PD, ACTN4, TSC2, RORC, NUP35, SKP1, IRS1, UBE2S, USF1, TELO2, SNW1, TOMT, SMYD2, KDM1A, ELOC, WEE1, SNRPD1, EPC2, S1PR1, BLOC1S1, UBE2F, DAPP1, NUP93, ACTN2, NUP42, UBE2I, DDX4, PHF5A, HADHA, UBE2N, DVL2, KCTD6, IP6K2, BAG4, BTK, EIF3D, LYN, PRPF3, INPPL1, WDR5, EIF1, SMAD3, TOMM40, UBE2H, EPS8, COPS7B, AHR, UBC, SNRPD2, TAF7, EFNB1, CSN3, ATAD2, SMC4, WAS, TRPV6, TRIB3, SOX2, NUP85, NRIP1, MYC, SF3B1, E2F6, KMT2B, CWC22, UBE2B, TLR4, PRMT1, PTPRC, CUL4A, PRPF31, AURKB, HSPB8, RAF1, ATP6V0C, SF3B6, UBA7, SNIP1, ESR2, DCTN5, DDX46, BRD8, NCOA3, LRP1, GPC1, LMO4, DKC1, INPP5D, NOS2, KLF4, CDK9, MAGOHB, IL6R, CFLAR, SIN3A, MMP2, PLCG2, STK11, DDB1

Column: Table_1.XLSX-drugbank-String-CP1B1
Caption: PPI network, 2400 proteins interacting with the drug targets were discovered and named QGs (**Supplementary Table 1**)  Click here for additional data file
Genes (683): ESRRA, MCL1, RACK1, EPHA7, CARM1, TRPV6, PIM1, CWC15, ASMT, UQCRH, HSPB3, SMG5, CDC5L, SNRPD3, EIF3E, IRF3, P4HB, TFPT, SULT1A1, RAF1, NRF1, UBE2M, IP6K2, GNAO1, PTS, COPS4, TAF9, EIF3I, GRIP1, TDRKH, BAG3, CXCR4, DOK1, SF3B4, CUL5, TOMM22, OGT, LCK, MFAP1, SNW1, HSPB8, EIF3H, IDH3G, RPL14, EIF3G, PARVA, GRM1, HDAC6, KCTD6, DHX15, GATA3, RBP2, HIF1A, SMAD9, TPR, GNAZ, CAPZB, AGR2, MAX, BAG5, NCOA2, EMB, UBC, MAGOHB, H2AZ1, SET, CDC42, GPAM, CDK1, TRIB3, PLCG1, HSPB1, HSBP1, NHP2, TDRD9, NRG1, HSF1, FOXA2, MTG1, DDX17, BLNK, PLCG2, STUB1, MTOR, EPHA3, GAN, GNAL, SDHA, SMAD1, SOX2, BUD13, COX5A, MMP2, GNA14, SVIL, NUP35, TTI1, NRG3, FLT3, IGLL5, ACTB, ISY1, HSPA9, HDAC4, CBLB, TOMM7, FCGR1A, DOCK2, ABCE1, RBBP5, ATF2, ESR2, AGO2, FOXO1, HBEGF, LAS1L, MED1, PHF5A, SOCS3, SMYD3, MTA1, PIAS1, IRF2, MYH10, IGF1R, UBE2O, EIF3D, SRCAP, CCAR2, SMAD2, APBB1, MSL2, FKBPL, BAG4, FKBP5, FOXA1, ATF4, PIK3R2, WDR5, UQCRC2, BLK, INPP5D, ILK, DDX23, CXCL8, SIN3A, NEDD8, UBE2I, PPIF, COPS5, KAT5, NUP54, ROCK2, RIPK2, SRSF1, EIF3F, NUP98, XAB2, SF3B5, A1BG, CFTR, MAF, DDX4, GNA15, ABCG2, PTK2, DPCD, CASP6, GRM2, CASP3, BTC, LMO4, FHL2, IL2, DMD, EFNB1, HDAC7, UBE2B, PIF1, HIBCH, RPS19BP1, KDM1A, IGF1, CALR, TCHP, CXXC5, SHC1, MYH11, UQCRC1, RBM25, NCBP2, EPHA4, ERBB3, AQR, PLAT, TEX10, PREP, RNPC3, GNAI1, EDN1, PHB2, SF3A2, HDAC1, KAT2B, NOS1, NR3C2, EIF3A, GREB1, E2F6, DCTN6, DVL3, SMAD4, CRYAB, NASP, TOMM20, TP53, DDX54, HSF2, BACC1, ARRB2, RXRA, BCL6, CWC27, LSM5, SMAD3, NOS3, NUP42, CHUK, UBE2Z, MAEL, EPHA1, EREG, HADHA, UBE2H, IRF7, SMYD2, MCRS1, DDB1, BTK, LSM7, KDM4B, HSPB2, TFF1, PINX1, EZH2, CXCL12, ERBB2, PTPRC, CSK, ARNT, RHOA, ZMAT2, MLKL, SRRM2, FKBP6, TOMT, RBMX2, SMG6, TDRD1, COPS7B, ASNS, ATM, KLF5, CHEK1, DCTN4, EPHA2, DMAP1, IFNB1, IRS1, ZAP70, TAF4, PRDX3, SAFB, ITK, NANOG, ROCK1, DHFR, BATF, ARRB1, UBE2A, BAG2, TRIM24, RHOU, DKC1, PRPF19, ASZ1, CDK4, DAPP1, LRRK2, SF3B3, RUNX2, COX5B, DHX16, RIPK3, CAV1, JAK1, CWC22, JUNB, UBE2W, NOL6, TTC4, CBL, BLOC1S1, KLF4, PTEN, CCNT1, SMU1, TFF3, LYN, LSM2, TAB2, STAT3, SULT2A1, NR0B1, BRD8, TOMM6, SMC4, GNAI2, NUP85, COMT, EGFR, RORC, BRCA1, DDX5, TUFM, FGFR3, RBM22, STIP1, UBA1, PHF20, U2SURP, AHSA1, PDPK1, MYO1C, CSN2, SF3B2, RAD1, BCAR1, SMARCB1, AGO1, MT-ATP8, ELOC, NELFB, NUP43, NR3C1, ALDOA, NUP58, ELOB, LRP2, MYH14, DDB2, EGF, ATAD2, NOD1, INPPL1, BCAS2, EIF3C, SNRPA, XPC, SHQ1, TELO2, TAF6, JAK2, NR0B2, WEE1, CHERP, WAS, ATP6V0C, GNAQ, KMT2D, TDG, EPHA8, RASA1, NCOR2, COPS7A, NUP93, ATP5PF, FOXO3, CEBPA, GP6, MYB, SMAD5, MEAF6, CDIPT, SF3A1, NRG4, THRB, UBE2K, EP400, EIF3M, NOP58, DDX46, NDC1, SDHB, CEBPG, PAFAH1B1, EGLN1, CD40LG, AIPL1, GNAI3, ATP5F1E, TGFB1, CFLAR, PRPF3, IL6, SND1, VPS72, VEGFA, SOS1, IFNG, NFKBIA, ATF3, ATP5PO, UBE3A, PDIA2, PELP1, WASL, GNA13, SNRPD1, HNRNPC, DVL2, ACTN1, CRIPTO, UBA7, ERBB4, RYBP, TRAF6, CD247, EBF1, DNMT1, EPHB2, PUF60, IRF4, INO80, DUS1L, ATG7, MSL1, DLD, RORA, EFNA5, FYN, KAT8, TLR4, CUL4B, UBE2N, SKP1, IKBKB, LSM3, CBR1, EGR1, USF1, ATP5MG, UBA3, AAAS, CXCR1, IRF5, GPER1, GAB1, NOS2, IRF6, UBE2T, ELMO1, DCTN5, IRF1, GPC1, SGTA, GRM5, GSK3B, EPHB1, RIPK1, TAF7, SF3A3, GAB2, TIMM22, EGR2, CREB1, NCOA3, RAC1, EPC2, KMT2A, ZEB1, IDH3A, CEBPB, CTBP1, TBP, AKT2, EFNA1, AKT3, HCFC1, AKT1, PTGES2, FGR, LSM4, CASP7, KCNH2, MTA3, PMPCB, BUD31, ATP6V1D, CDK9, NCOA6, DVL1, MYC, NUP62, ATP5ME, PPARA, EEF2, UQCRB, MT-ATP6, NFRKB, EIF3L, SRF, SUMO1, SRC, EIF1, SSRP1, EPS8, HDAC2, GRB2, PTK2B, RELB, ACTN4, NUP37, ABCD2, CD3G, PPARG, TAF1, NGEF, EIF3K, WRAP53, UCHL5, NR1I2, SNRPD2, UBA6, STAT1, LSM6, BMPR2, GNA11, BECN1, STRN, NF1, PIAS3, ACTC1, WBP4, NOP10, MEN1, NCOR1, UBA5, NUP50, EPHA5, TOMM40, POLR2A, PPID, NCOA7, U2AF2, ATF5, HTT, FSCN1, CHD8, TOMM34, PRMT1, ACTN2, GTF2B, PCGF5, SF3B1, MRGBP, TSC2, SEC13, CCND1, FANCA, GNAS, IL6R, JUN, IKBKG, EIF3J, UQCRQ, CCL4, NUP88, LSM8, MYH9, GAR1, DDIT3, UBE2F, HUS1, CETN2, AIP, FKBP4, MUC1, RPAP3, ING3, GDF2, EPHA6, FOXO4, TTC1, BAG1, KMT2B, PRPF31, UBE2U, UBE2C, DDX42, NRG2, RAD9A, PARP1, DUT, ARNT2, EEF1A1, NCOA1, STK11, CDC37, PTGES, MRTFA, HCK, FKBP8, EP300, SMC2, SNIP1, S1PR1, ABI1, TERT, SF3B6, PPIL1, APOBEC3H, RB1, KSR1, LCOR, CUL4A, TRRAP, COPS6, AHR, ESR1, HAX1, RGS11, NCALD, BCL2, PLK1, RBX1, UBB, LRP1, COPS8, SPI1, VAV2, SHBG, RSF1, PDE3B, CCL11, UBE2S, ZNF14, ATP5PD, EEF1G, CALM1, SENP3, ANXA5, AXIN1, SP1, CDC40, KLF6, CHAC1, SULT1A2, SRA1, BTAF1, AURKB, NRIP1, CSN3, CFDP1, MAP1B, ACTG1, PINK1, PDGFB, EPC1, SGK1, CEBPD, HMGB1, MDM2, NLRP3, FLCN, EIF3B, PPP5C, ABL1, FOS, PLRG1, PCNA, MAPT, CSNK2B

Column: Table_1.XLSX-swiss_and_drugbank-SwissTarget_and_drugbank_n_2400
Caption: PPI network, 2400 proteins interacting with the drug targets were discovered and named QGs (**Supplementary Table 1**)  Click here for additional data file
Genes (1412): EGF, EPN2, EEF1G, POLR2A, EPHA5, TLN2, EFNB1, BUD13, BUD31, BLNK, CD82, GTSE1, LAMC1, FGFR3, MYT1, DCTN6, XAB2, GLI2, DHX16, IL18, JAK2, FLT3, FOXO4, TIMP1, DLD, CCNA1, ARRB1, PIAS3, IL3, DVL2, TAF1, CDC16, LAMA1, PECAM1, ATP5ME, SHBG, UQCRC1, RAB5A, EIF3G, ATF2, SULT1E1, UBE2S, AHR, LRP1, AP2A1, PAFAH1B1, GSK3B, ZAP70, BAG3, WRAP53, ERBB4, NFKB1, SMU1, PROC, IL3RA, TPH2, MAVS, MUC1, RGS11, TLN1, CILP, GLI3, ASF1B, ARNT2, PPP1R12A, EPHB6, RRAGA, TDRKH, SKA3, INS, CXCR4, THRB, KLK2, PLCG2, PGM1, ZFYVE28, CCR5, TAF1B, CDKN3, NUP85, SULT2A1, TGFA, CDK6, CD19, WBP4, SERPINE1, TRAF6, LBP, CCND1, FBXO5, TRIP6, VSX2, NCOA2, KCNH2, ACTN1, PPP1R12B, NEK9, SMG6, S1PR1, MCAM, NSUN2, COX5B, ADH6, GRM5, RB1, CUL5, APOH, DLG2, DCXR, STAT3, SF3B1, SUMO1, PDE3B, UBE2T, TOMM22, CXCL12, MTCP1, KIF23, PHKG2, MELK, CAV3, EIF1, CALM1, ATP5PD, PTGDS, IFNG, ZNF14, MST1R, LPAR3, MPL, PKD1, RBMX2, RET, PTPRA, UBE2W, KIF2C, KIF4A, LAMA2, ANAPC15, INPPL1, MLC1, QDPR, NRG2, STAT4, PIF1, BUB1B, GAR1, POLR1G, CCAR2, CDT1, ZYX, GP1BA, RHOA, UBE2K, BLK, TIAM1, DDX23, PHB2, NR3C2, P2RY2, CXCL8, SLX4, HPRT1, LSM7, MECP2, PANX1, WNT1, TENT4A, NPM1, TACC1, RYBP, PRR5, HTT, EGR2, ANXA5, SUFU, HDAC7, LCOR, CREB1, MET, NNMT, RUNX2, TLR2, PIN1, KAT2B, CENPF, HCFC1, LPIN1, SMAD4, CUL4A, GALM, AKAP1, ATP5PO, GIPC1, RBBP4, GNA14, NR0B1, NCF1, DPCD, PGF, COMT, NGEF, MAPK8IP1, ARF6, NRP2, TUFM, DMAP1, CDC26, FEN1, TGFB1, MYO1C, OPTN, CUL4B, LIN37, NEDD4, XPO1, PTPRC, BRD1, MT-ATP8, IRF2, EPHA8, PTS, MYH9, ANLN, AIPL1, RAB1A, IFNB1, SMAD1, SOCS3, CXCL5, MYH10, PRC1, BAD, DDX4, PRMT1, GNAZ, BUB1, VPS72, PDS5A, SEPTIN1, BUB3, SGO1, TSHR, IL2RA, STRN, TSC1, SCRIB, AXIN1, CFDP1, AKAP9, BRPF1, OGT, LTC4S, PCGF5, CCL4, UTRN, WASF2, ALDH2, ROCK1, PTN, PHF20, XPC, DEK, PAK3, GRIA4, CWC22, PAK1, BAG2, GTF2B, HMMR, TPX2, IKBKB, DCN, CCND3, EPHA7, MLKL, EIF3B, SULT2B1, IL5, PARP1, HDAC4, APOA1, GPAM, PROS1, MAP1B, CDK2, THEM4, SF3A3, SPC25, CAV1, ABL1, PLCG1, PPM1F, ACTB, FOXM1, AMER1, ORC5, DDX24, SSRP1, IL23A, CCNA2, EIF3D, RPL14, CBLL1, TBP, CRYL1, LPIN2, SMC2, TRIB3, IRF4, UBE2O, CSK, SGMS1, CFTR, GPX3, MYH11, UBA1, TERT, BTC, IRS2, SULT1A1, CXCR2, PI4KA, MCM3, TPMT, EIF3A, ERBB2, EFNA5, SOCS5, BECN1, DOK6, ISY1, UQCRH, ARF1, GNA11, SF3B6, RIPK3, ENPP3, AKT3, CDK9, CDIPT, PCLAF, MT-ATP6, NOS2, HDAC1, TOMM20, NEDD9, RXRB, EPHB3, NUMB, GPX8, GIT2, TIMP3, SDC3, CD151, PHF5A, SLC12A7, SF3B4, LMO4, FKBP6, NUP93, COPS7B, RSF1, RASA1, TOMM6, MYOD1, SNX1, CBY1, APBB1, MT-CO2, HADHA, PDK2, NLRP3, HUS1, CEBPD, JAK3, GPC1, CCNB2, GNB5, FRS2, IGF1R, HPGDS, PLAUR, TOMM40, SMAD2, GNAO1, VEGFA, GYS1, RBP2, UQCRC2, IL4R, PTTG1, EPN1, CSNK2B, AGO2, CSN3, RBBP5, IL6R, TAF7, SRSF1, PINK1, SNRPD3, EFNB2, TRPV6, NEU2, PRTN3, CRIPTO, RECK, NR0B2, KAT8, NCALD, LCK, CAV2, MEF2D, RAB4A, H2AZ1, RELN, ZEB1, ARF4, DDX54, NET1, DLG3, IL10, RBX1, MCM4, CDC27, DTL, EPC1, INSR, SDC2, VEGFB, FBXW11, BMX, AXIN2, CALR, ANAPC16, CWC27, NRF1, PKN1, EDN1, KLHL9, HSF2, MAPK8IP3, DDB1, EPC2, IL13, AMBP, BARD1, ESR1, TIMP2, GGA1, MGLL, LIN9, NEFL, LAMA4, SHB, PON1, GNAQ, FKBP8, AHSG, SENP3, CCNT2, CD47, ZWINT, WNT2, CCNH, ORC1, TFDP1, FCGR1A, EIF3M, DDX42, ING3, BLOC1S1, PPP1R3A, CASP6, ABI1, AOC3, NUP54, PALS1, SPAG5, CHD8, IRS1, KEAP1, RORC, GAB2, ICOS, LSM4, SPTBN1, SOCS2, ATF4, LEF1, CASP7, RPTOR, UQCRQ, SAT1, STAG2, NOL6, PYGB, SNW1, SAFB, VAV1, SVIL, CENPU, RACK1, KLF6, TF, CD2AP, DDX46, HDAC5, OCLN, FRAT2, CDK4, HSPA9, CSF2RA, NAT8, NINL, NRIP1, MEN1, PUF60, NRG3, FKBP4, MMP16, AGK, L1CAM, CFLAR, GDNF, H2BC12L, CWC15, PDPK1, CEBPA, MYOF, BMPR2, NCK1, DDX21, BACE1, RHEB, COTL1, PIK3R2, AGO1, TFF2, THY1, FGFR2, FZR1, LRP6, EP300, IKBKG, ACTN3, NEDD8, SGTA, AGR2, AGTRAP, FPR1, SPI1, PAK5, NCBP2, SOS2, FURIN, CDC42, UBE2H, TRRAP, RIPK1, MRGBP, GYS2, CKS2, SNAI1, MMP3, POLR2L, CD79A, PKN2, SKP1, TPM3, APC, SRCAP, EMB, ANAPC10, NTF3, RAB1B, AURKA, CCNB1, DCC, EIF3E, HJURP, MAX, INPP5D, KIF22, SLBP, ERBB3, PTPRK, HNMT, PPID, NOP58, SOX2, SMO, EDIL3, PPBP, AXL, NR4A1, AGAP2, JUN, FZD5, ACTN2, SMYD2, SHQ1, IRS4, MPRIP, PLCB1, S1PR3, CDC6, TACC3, JUNB, STUB1, SNRPD2, MEF2A, JAK1, ALDOA, KMT2D, HIBCH, PTK2, RAB8A, PLS1, COPS7A, UBA6, WEE2, STAT1, NEO1, ARRB2, FYN, UBE2I, HBEGF, CDK5, SLC25A6, LAMC2, BCL6, ING5, MLST8, CHEK2, TDG, NCOA3, SHC2, KLF5, RALB, IRF1, NHP2, EPS8, PLK1, E2F6, DDC, NF1, TPR, GRM1, KMT2A, MCL1, LAMB3, PRKDC, SMAD9, NOLC1, AURKB, TNK2, GRAP2, ITPR3, AP2A2, MYLK, ESRRA, MCM6, TPO, DCTN5, SNIP1, FLCN, MMP2, CENPA, CDC7, KIT, MCM10, KLF4, KIF14, TCHP, IL6, LSM2, TRIM24, NCOA6, KCTD6, IGFBP3, FLT3LG, EIF3H, CXCR1, SULT1A2, KMT2B, SMPD1, FANCA, EBF1, BCL2, AVPR2, AAAS, AANAT, CSF2RB, CYP21A2, FARP2, TLR4, CD2, ESPL1, KSR1, GNAI1, ABCE1, TEP1, BRD7, CBLC, GREB1, MAPKAP1, LBR, CRYAB, AFP, MED1, UBE2M, NUSAP1, PLAT, BAG1, FOXA1, GNA15, PAK4, SP1, SAT2, CCL11, MKRN1, KPNB1, RAC3, PPIL1, KHSRP, LSM3, IL23R, LIN54, SF3B5, NFKBIA, TRPV4, GFRA1, CD79B, HDAC2, TAF1C, RIPK2, KAT6A, RALA, ROCK2, WEE1, ITK, CARM1, RAP1A, EIF3F, GREM1, LSM5, TDRD1, RAB4B, STK11, UBA5, LRP2, RCC2, DDX5, CBL, EP400, MOCOS, PA2G4, CLCN6, UBC, INSRR, MUC4, SKA1, PROCR, ESCO2, SGK1, F11R, ASAP1, AURKC, GRIA1, TRAK1, UNC5C, STMN1, CCR3, HSPB8, NOD1, FOXO6, TEK, LASP1, MYB, IRF5, DKC1, SHH, LPIN3, FDX1, WIPF3, RORA, KNL1, PPP1CA, SMAD5, PAK2, GNA13, MTA1, HDAC9, MMP1, CD40LG, NR3C1, RFC3, EGFR, CUL3, DCK, MCM5, UBE2C, H2AJ, EPHB1, IL1B, EPAS1, PTPRJ, PINX1, SMC4, HGF, DUT, CCNF, CTBP1, CCNE1, EZH2, AFAP1, UBB, RRAGD, ELOC, PTGES, BCR, ERBIN, TIMM22, NCK2, LCP2, TNS3, EVI5, DOCK1, CD81, BTK, POLR1F, SMC3, CDCP1, EIF3L, MIOX, SOS1, ATAD2, UBE2N, SRRM2, DDB2, DOCK2, BAG4, TAF4, DHX15, TOP2A, IRF3, RGS1, GRB7, AREG, PPARA, RBM25, PRSS2, NEK6, PDS5B, MSL1, MRTFA, NUP43, GATA3, IL12B, CD44, CENPE, DAB2, MEF2C, IGLL5, HSPB1, PYGL, VEGFD, NDC1, RAPSN, TIMP4, GGA2, DAPK1, NOXA1, COX5A, SIAH1, CXCL6, PKN3, BCAS2, QKI, GRIA2, XDH, MAEL, NEK2, SAA1, RAF1, CETN2, GGA3, AHSA1, PPP5C, SHC3, LCN2, KLKB1, PARVA, DAB1, EPHA3, IRF7, NUP58, FKBPL, NPHS1, ACTC1, GRIA3, CRK, ASPM, H1-0, IL17F, NRG1, AQR, PDGFB, ATP5PF, LPAR1, MYH14, NUP42, WIPF1, TDRD9, MAGOHB, RBL1, DAG1, DOK1, ESRP1, LMNA, DLG1, TOMT, INMT, TTI1, SDHB, ILK, SPOCK3, RARB, PTPRB, TFF1, HGS, ASNS, LIF, DDIT3, CSF1R, NUP35, LAS1L, GP1BB, NTRK1, KIF11, COPS6, CSN2, GAN, CDC45, DISC1, RPAP3, MDM2, BAG5, TROAP, PML, PTGES2, EDNRA, HMGB1, NOX4, EPHB2, LAMA3, ATP6V1D, SUMO2, GRHPR, TFPT, DUS1L, P4HB, TOMM34, GNAI3, RHOB, BAZ1B, RXRG, WDFY2, AGL, UBA3, FSCN1, RBM22, TTK, NR1I2, GPX2, TPT1, RRAGC, ESR2, STIP1, EIF3K, SDHA, CKAP2, GP6, MTOR, BRPF3, NCF4, BCCIP, LSM8, EPHB4, CASP9, HNRNPK, WDR5, WASL, UNC5B, SMAD3, RAC2, USF1, ASMT, MGA, TOMM7, RELB, NUP98, ELOB, CHAC1, RXRA, ATP5F1E, SMYD3, SMC1A, DVL3, UBE2B, MTG1, CDC5L, SF3A1, NASP, ABCG2, CD86, NEK7, KDM7A, EREG, TAB2, GPX5, DNM2, ARNT, KIZ, CEP55, FGF2, GP5, UBE2F, KIF15, HDAC6, ATM, ENPP1, HSPB3, CDCA5, EXO1, CD247, MMP14, CLIC5, MCRS1, ADH4, TTC4, NUP62, MIS12, TUB, HAX1, UBE2Z, SYNJ1, UBE2U, IP6K2, RPS19BP1, TFF3, GRB2, IL5RA, GPER1, TLR3, EGR1, PTPN2, CCM2, SPC24, RARG, IRF6, IL1R1, SDC1, AKT1, MYC, ECT2, GRIP1, F13A1, AOC2, CD3G, FBXW7, ABCD2, IGF2R, RAD1, BDNF, PEBP1, TAF6, CXXC5, POLR1C, U2AF2, CXCL2, CDK8, ADRB2, CCNB3, MSL2, PTK6, CDC37, MARK3, CEBPB, MAF, PLRG1, CCNE2, NOS3, EPHA4, UQCRB, NCOA7, KDM1A, MMP9, ATF5, CTSG, CBR1, DVL1, PDGFA, RPA1, OCM, MUC20, AKT2, LSM6, NCOR2, NCF2, MYO6, AIP, HSF1, COPS4, SRA1, GAS6, NRG4, WAS, XIAP, KIF2A, SDC4, SKP2, NCOR1, RAD9A, VWF, DAPP1, LAMB1, RPS4X, KITLG, H2AX, ATF3, STS, PRPF19, E2F4, CCDC88A, CCNY, PLA2R1, GNAS, PPP2R1A, TPH1, CHUK, FKBP5, PNMT, IGF1, IDH3G, LYN, MUSK, EFNB3, PGM2, EPHA6, GRM2, PBK, EFNA1, NGF, SF3A2, HCK, NTRK2, RARA, NOS1, GNAL, VCAM1, SRC, LRRC7, SPDYA, EIF3J, CASP8, LIN52, NUP37, KLK3, ACTG1, NELFB, LRP5, RFC4, EIF3C, PTPA, IL2RB, F13B, TELO2, SACM1L, NCAM1, FIZ1, CCND2, CD80, FHL2, H2AB1, PPIF, LMNB1, TTC1, AGTR2, CBLB, PPARG, TCL1B, H2AZ2, CDC40, LRIG1, LRRK2, IL4, POLR1E, CDC23, KDM4B, USO1, SIN3A, UBE3A, CDC20, COPS8, EPOR, FBXO43, NUDC, RRM1, CTRB1, MEAF6, PDGFC, GPX6, WAPL, BTAF1, RAC1, EPGN, MEFV, FGR, NOTCH3, ACTN4, SRF, BCAR1, ATP6V0C, GSK3A, SHC1, COPS5, DHDH, SET, HIF1A, CKS1B, CRKL, EEF2, AGGF1, U2SURP, RHOU, BRCA2, RRAGB, E2F5, FES, SNRPA, GRB14, WIPF2, TYK2, PRDX3, HNRNPC, RNPC3, BATF, RTN4, GP9, PHF8, ZMAT2, CEBPG, KAT5, SND1, BORA, KIFC1, GPNMB, VEGFC, SMARCB1, HAGH, DMD, PIM1, EPS15, AP3B1, HIF3A, CASP3, FXR1, NDC80, SNRPD1, IDH3A, PMPCB, CDK14, NT5C3A, ADA, GAB1, ELN, MFAP1, VAV3, PCNA, TAF1D, PTEN, IL2RG, E2F1, CDK1, GPX7, NFRKB, GDF2, RBL2, SPTA1, NRP1, MASTL, RRAS, ATG7, LAMB2, MTA3, NUP50, RAP1B, ALK, SIRPA, CD28, TP53, KIFAP3, A1BG, GHR, INO80, UHRF1, SF3B3, GNAI2, GPX1, ITPR1, PRPF31, POLR1D, EGLN1, ROBO3, PIAS1, NANOG, PTK2B, FOXO1, RPA2, DDX17, MCM7, TP73, PVR, AMPH, IGF2, TAF1A, FOXO3, FGFR1, MMP13, RTN3, CAPZB, NUP88, THBS2, LAMC3, CLSPN, EPHA1, GRB10, LPAR2, GPR35, UCHL5, PRPF3, AQP2, AP2M1, MAPK1, TSC2, ATP5MG, GIT1, EIF3I, AGRN, RAD21, MCM2, SHC4, PDIA2, IL17A, VLDLR, MMP10, TEX10, SF3B2, NUF2, DLG4, BRD8, ELMO1, TAF9, BTRC, DNMT1, EPHA2, BRCA1, APOBEC3H, CXCL3, PYGM, SMG5, AKAP5, SEC13, FRAT1, LAMA5, FOXA2, FOS, PPP1CB, ADH1B, ASZ1, ANAPC5, TCL1A, UBA7, STAM2, CHERP, PELP1, CDK7, HSBP1, NCOA1, UBE2A, TNS2, DCTN4, CDCA3, HSPB2, IL2, CSF2, LIMS1, CHEK1, WNT3A, CCNT1, STAG1, VAV2, EEF1A1, DHFR, NOP10, MAPT, NID1, PREP, BACC1

Column: Table_6.XLSX-Cortex-Related_Q-ADGs_FC-frontal_cortex
Caption: A total of 227 cortex-related QGs were identified (**Supplementary Table 6**)  Click here for additional data file
Genes (65): HSP90B1, TLE4, LGR4, IRF2BPL, ITPRIPL2, NR2E1, PAX6, GPHN, ITGA8, ZFP91, DENND2B, IL4R, ZSWIM6, TMT1A, SLC2A1, TBC1D2B, EXOC2, PALD1, RNF208, EEF2, DDIT4L, CACHD1, NACC2, MLEC, AP2A1, NOTCH3, HDGF, PPP5C, PTGR1, CAT, INPP5A, TMEM132B, RNF41, LAMA5, SASH1, FXR1, DNAJB9, FOXO1, PLA2G4A, FSTL1, ZMYND11, GSR, MYOD1, DLG5, KANK1, COL11A1, MAT2A, DNAJC3, CXCL16, LIX1, SMARCD3, IDH3A, VCAN, ZEB2, PANX1, GRK2, GPR37, KLHL21, FAM167A, ID2, TFE3, RAPGEF5, GPER1, TNRC6A, KNOP1

Column: Table_6.XLSX-Cortex-Related_Q-ADGs_EC-entorhinal_cortex
Caption: A total of 227 cortex-related QGs were identified (**Supplementary Table 6**)  Click here for additional data file
Genes (43): ZEB2, MED16, CEP76, G6PD, IL4R, ZSWIM6, RAPGEF5, IRF2BPL, ITGA8, ZMYND11, TMT1A, TARBP1, ZFP91, GPER1, KANK1, ARRDC1, FAM167A, CHD4, BLVRB, LIX1, DNAJC3, ELOVL4, EPHB6, FSTL1, WDR72, CALR, TMEM37, VCAN, DDIT4L, PACS1, USP11, CXCL16, CLPP, CKAP5, PALD1, NACC2, VASH1, ANKRD6, SLC7A11, DCAF15, SYNPO2, TSC22D4, ITPRIPL2

Column: Table_6.XLSX-Cortex-Related_Q-ADGs_TC-temporal_cortex
Caption: A total of 227 cortex-related QGs were identified (**Supplementary Table 6**)  Click here for additional data file
Genes (88): LIX1, GPER1, PABPC1, DMD, PMEPA1, EEF2, KLHL21, SNX3, FAM167A, STK39, HSP90B1, TMT1A, HEATR5B, PGD, SYPL2, FOXO1, MFSD11, MAGED1, PALD1, CKAP5, TARBP1, TALDO1, ZFP91, CERS6, NR2E1, ESD, IRF2BPL, PACS1, CAT, LGR4, CLN8, MOCOS, ABTB2, PAX6, PIP4P2, GPR37, CRLF3, FXR1, PIK3R1, ZEB2, MKKS, ARMCX2, CHD4, TM7SF3, KNOP1, CXCL16, YPEL5, VCAN, KIRREL3, SLC9A8, DDIT4L, CAPZB, ITGA8, MTMR4, MLEC, ASAP2, TRIM56, G6PD, DENND2B, MRPL17, SASH1, CAVIN3, PLEKHG1, CARD6, PAPSS2, GRIN3A, SFPQ, DLG5, ID2, IL4R, EEA1, CDKN2B, ITPRIPL2, HK1, KANK1, XYLT1, NACC2, RRAS, PIR, SHISAL1, RBM26, WDR81, TPBG, UNC5B, EPDR1, FSTL1, SLC2A1, ZDHHC18
